Paper: PMC13575166
Source: Rummagene, which extracts columns of genes from supplementary tables. Genes are given as human symbols even where the study used another organism, and not in the table's order.

Column: 41598_2026_59395_MOESM1_ESM.docx-0-Page
Genes (13): RPS15, RPS16, RPS17, RPS18, RPS19, RPS20, RPS21, RPS23, RPS24, RPS25, RPS26, RPS27, RPS5
